Paper: PMC6294264
Source: Rummagene, which extracts columns of genes from supplementary tables. Genes are given as human symbols even where the study used another organism, and not in the table's order.

Column: mmc5.xlsx-Human_axonal_transcriptome-Human_motor_axon_transcriptome_genes_detected_in_4_6_samples
Caption: in at least three axonal samples, the human motor axonal transcriptome comprised 2,793 genes (**Table S4**)  Table S4. Comparison of Mouse and Human Motor Axonal Transcriptomecontains the human motor axonal transcriptome, as defined by genes detected in three of six axonal samples, which accompanies Figure 4, as well as the full GO term analysis sheet of the overlapping genes between the mouse and the human motor axon transcriptome, accompanying the Venn diagram in Figure 4E
Genes (2316): MRPL40, ELF2, GPR176, RPS25, ARL8A, SDCCAG8, CEP170, CNRIP1, EXD3, BCS1L, MEST, NRXN1, AFF4, CCT7, MDH2, ELOB, CFL1, PPM1N, EIF2S1, JADE1, GOSR2, CDH6, SUN1, PTRHD1, NUTM2E, KLHL25, BZW1, POMP, CTNNB1, DARS1, PAFAH1B3, PQBP1, TMEM126B, ENHO, RASA4B, TNPO2, JPH3, PSMB3, YWHAQ, RBM5, PPIAL4E, MROH8, OXA1L, TXNL4A, PDPR, MT-ND6, PFDN4, TUBB, DCP1A, SCN2A, ZNF276, ZSCAN29, RDX, TPPP3, MAPK1IP1L, RAP1A, ACACA, PRCP, SNRPE, RERE, APRT, RBX1, SAR1A, CETN2, GDAP1L1, ABCC8, LSM4, PEBP1, ATP6AP2, ROCK1, CADM1, CYB5R3, ZNG1B, ST6GALNAC6, GRB2, CLASP1, FAM89B, TMEM120A, SNRPD2, APLP2, SCD, SSH2, NDUFB10, GNG2, ARPC2, BMPR1B, SPATA31D4, FHAD1, EIF2S3, NPIPA5, SMARCC1, ZNF90, LRRC57, CTSB, RPL41, ARL2, IGF2, CCDC170, STRAP, DNAJA2, TXNDC17, ARPC1A, CARTPT, B2M, CLIP3, STX4, PCLO, DPYSL3, UBE2D3, HSD17B10, EVI5, GOLM1, PDRG1, PSMA3, ARID5B, NPAT, ROM1, FNDC4, CDK19, VASH2, ORC3, NKX3-1, HIKESHI, MPPE1, SLX4, WDR83OS, ME2, SNRPN, NEK1, COX4I1, RNASEH2C, UBE2L6, RPS27L, CHP1, SMAGP, PRKD3, CSNK2B, FAM156B, DPP6, RPL5, TAGLN2, RIMKLA, ODC1, COPS5, DNPEP, PPARA, STK4, LYRM1, MLLT3, SPRING1, RPS21, CHCHD10, PPP1R14C, SRP9, MARCKSL1, LSM12, ANKRD16, MRPL28, RPS3A, PHF14, SRRM1, SRSF6, GLG1, NRP2, RBBP4, GOLGA2, FXYD7, LARP1, CZIB, NUTM2A, ZNF688, MRPS18C, MYG1, NNT, MTHFD2L, TIMP1, EVL, MAPKAP1, RPL12, PLEKHB2, UBE4B, TMEM229A, ZNF91, PPIL1, MRPL41, MORN2, RTRAF, RANBP17, DACT3, ZNF362, ENO2, IPO5, CCNDBP1, COX20, UBE2N, TCP1, MRPL48, KSR2, PET100, USP11, UBE2E3, GOT1, PITPNM1, TNRC6B, PCBP4, MRPL27, TTPAL, SLIT2, HECTD4, CYP3A5, ANP32B, JAK1, RNF5, CMPK1, EIF4E, ZNF808, RPS27, MAP4, TMSB4X, CACNA1A, GRK4, JUND, SYT17, ANKS1B, ADD3, RTN4, TTC7B, TH, JPT1, RBIS, SNRPD1, TIMM44, MORF4L1, TUBA4A, RPL4, RSBN1L, CA11, DENND10, STRN4, SNN, ITGA9, LRRC27, SBNO1, PLEKHM2, NAV1, COX7A2L, NCOR1, TTC3, TRAK2, BMERB1, ATP2B1, RBM4B, DCTN2, AKAP6, ARPC5L, KYAT3, H2AJ, NEFL, SLITRK2, FKBP1A, UBXN4, MAPK3, AKAP9, MCF2L, VDAC3, FAM185A, LYPLA1, SCAMP3, ESD, CCDC90B, ETFA, GYPE, NAA16, YWHAH, TLN1, PPIAL4C, MT-ND1, ROMO1, NPLOC4, GNAS, ATP5MF, HSPA1B, SFXN5, LRRC37A3, SRM, RIMS2, HYCC1, RGPD2, ALDH7A1, EEF1G, SPACA9, RPS16, TP53INP2, TOMM70, ZNHIT3, PTPRA, FKBP1B, NCALD, ATAD2B, NDUFA11, TSPAN3, RNF168, BAHCC1, TBCA, NDUFS5, RPL15, ACLY, MEIS3, CCT8, HAGH, TMEM14C, SIKE1, RPS7, ANKRD36B, GALNT8, NDUFB8, KCNIP1, CCDC125, TCEAL8, CDKN1A, ZDHHC4, AKT3, SKAP2, FOXJ3, HNRNPU, FAAP20, SOX4, ERCC1, PDLIM1, PBX3, COXFA4, KCNAB2, FKBP8, STAG2, PRKACA, OLA1, PFN1, CIT, ARHGEF12, ALDOC, CUX1, NDUFAF8, DTNA, UBL5, HDGFL3, ERC2, COX6B1, EIF5AL1, XTBD1, RBFOX2, RPS24, GLRA2, CKB, COL27A1, COX6A1, OTUB1, COX5A, CNIH2, MBOAT1, LSM7, FAM217B, SNRPF, IRF2BPL, ACAT2, MSI1, KCNJ16, DEF8, SDHA, ATXN1, PPP1R12A, FAM107A, ATP5F1E, MRPL55, LPGAT1, COX5B, SNAP91, NDUFA6, MAFF, MIGA1, EDF1, ZBTB20, MAP1B, KTN1, GABARAPL2, SPG7, KCNJ15, C19orf53, CCDC124, RPL13A, TUSC2, RGPD6, BRSK1, SPCS1, NDUFS6, FAM168A, TMEM106C, CHCHD5, ZRANB2, LIFR, MAP4K4, PLD3, PTMS, IGFBP5, POLR2J2, SCG2, GET1, EIF4G2, DIS3L, TAF9, HSPA8, AGAP3, GPS1, CS, QTMAN, TMEM167A, SUV39H2, STAG3, CBX5, PCNP, PLEKHA2, DDX19A, WNT5A, NDUFC1, MRPL47, UBXN2A, RTCA, G6PC3, PRDX2, UQCRB, COPS9, GNB3, SMDT1, RSU1, CCNB1IP1, SMAD2, CD99L2, NAALADL2, PFDN2, IMMP1L, IGF2BP2, TSGA10, SH3BGRL, ABR, PRPH, FAM86B1, RPL39, ASAH1, UBE2I, FADS1, SPATA31D1, NME2, TMX2, ABCG1, ZNF285, NUMB, CELSR3, FCGR2A, RECK, ZNHIT1, PXMP2, LCOR, MIX23, TMEM128, ZNF644, OSBPL6, PSMA2, POTEJ, SRGAP3, HNRNPC, EIF3E, CACYBP, TMEM222, GYPB, VAMP2, ATP6V0D1, TOP2B, ATXN7, TMEM258, GTF2H2, AP1M1, PAPOLA, EIF4G3, TIMM13, GPAT2, FEM1B, CLTC, NTMT1, SPTBN1, SPOCK2, DCXR, DNAJC4, BAZ2B, PDE4DIP, TOMM20, CLIP1, STAU2, NEO1, UCK2, BEX3, CCDC184, CDC34, DNM3, RPL35A, EIF2D, ATP6V1G2, SDHB, ARHGAP12, SLC20A2, SEC61B, KNG1, PAAF1, TUBA1A, GAPDH, SDHC, MIXL1, OGA, UFD1, MYL12B, THRB, GON4L, KDM4A, RRN3, CATSPER2, CISD2, ZFP91, MRPS33, NABP1, ST6GALNAC5, ANKIB1, MMP24OS, ATP6V1E1, MISFA, TRIM38, KCNN3, KRT10, ANK2, FKBP1C, VTI1B, PFDN5, GSK3B, YIPF3, EEF1B2, BBLN, NDUFA9, MTCL3, ARPC3, RANBP1, CREBBP, TASOR2, MOSPD3, NACA2, PSMB6, PDLIM7, GPR155, ZC3H13, GEMIN2, ZNF302, DPY30, NDUFS7, TFDP1, PNPLA8, WIPF2, ZNF562, PTGES3, RPS12, SAMD4A, SAR1B, SYT11, SEH1L, CDYL, LDOC1, TIMM17A, PDLIM3, SCIN, CIRBP, UQCRC2, C12orf57, AKR1C1, SLITRK1, CBX6, PPARGC1B, NDUFB6, ARF1, SMIM29, PSMD1, NSF, CHGB, CCDC85B, SSR2, ATP5MG, APOOL, NHP2, WSB2, TSG101, ZSWIM4, ANKRD1, MAST3, ABRAXAS1, ATG12, KRABD5, UBC, TOMM7, MLF1, BAG4, SLC12A5, UBE3B, CSDE1, HSP90AB1, RPLP0, STAT6, ASRGL1, TLE4, DDX24, MRPL54, PTEN, NAPA, SNRPG, ITGB1, CYCS, DCAF10, DAD1, TMEM230, NEK8, STARD3NL, NAA35, FAM131B, FUNDC2, HECW1, FABP6, TUBA1B, ATF4, HSPA4L, POLR2L, FAM156A, SERP1, GATD3, CACNA2D3, DGUOK, ADIPOR1, NDUFB2, MEAF6, KIF9, ST13, TAGLN3, STMN4, METTL2A, SYN3, RPL36, PARD3, CKMT1A, MRPL57, TNS1, PFN2, TAGAP, COX7B, DHX30, ARID4B, AXL, IDH1, INTS6, AKR1B1, ADGRL1, RWDD2B, ARPC5, RPS19, APC2, CNOT9, TMEM147, SMIM18, FAM168B, UBE2R2, RABAC1, UBE2D4, LRRC37B, CDH11, STX8, EBP, ANKRD26, IRAG1, FBXL4, GTF2H2C, CLDN11, PCM1, PCP4, VSNL1, OPA1, NPM1, HCFC1R1, PHB1, ANAPC11, CIAO2B, CCAR1, ETNK2, KPTN, SSH1, FABP3, CAMSAP3, CHCHD6, SLIT3, TSTD1, RAB14, HSPA4, TM7SF3, SUGT1, GLRX5, NAP1L1, ZMAT2, NME1, CORO2B, RAD54L2, CARS2, ATP5MC1, RPL17, C6orf52, NUP42, ARID2, VMA22, PAN3, CCL16, EIF4A2, GABARAPL1, PPP2R2D, CCT5, WDR70, MDM4, MAGED2, HNRNPA1L2, SLC13A5, DNAI4, PAK3, TAFA5, NOVA1, YWHAZ, FHL1, GPC1, ERLEC1, RPLP1, HSPA12A, CXCL14, DCTN3, BEND6, C11orf98, TGOLN2, DPM3, IFITM2, CD6, NDUFA1, RGS12, DYNC1I1, PCNX2, ABCC10, MTHFD2, TMEM97, PPP2CA, STARD10, ZNF333, GPX4, FDFT1, TCAF1, FOCAD, HSBP1, AP1S1, KDELR2, TUBB2A, ATP6AP1, HSPD1, CLASP2, RPP30, SLC16A14, KIFC1, TTC28, CDH1, RPL23A, AP3B2, FSD1, NIPSNAP3B, KPNA1, CYSTM1, TPI1, EIF3CL, ARFGEF3, FAM222B, PSMB4, TAF10, SBK1, METTL9, NAPB, APC, LY6H, ATP5F1B, CRYBB2, LPAR4, ARIH1, MTO1, CSRNP3, PGAP1, ZNF726, C1orf122, LRRC37A2, MPST, NRGN, CDV3, ZNF706, PHB2, DCTD, NUTF2, STRN3, SERF1A, ZCCHC7, GFOD1, CNOT6L, MLF2, CSMD2, EIF4E2, UBAP2, PRDX1, WDPCP, HYCC2, TRAPPC4, PSMD13, TVP23C, MT1F, SEC11C, PSMC5, MT-ATP6, CYP2C9, OTUD5, CRIPT, UBE2W, CD59, CALM3, BRWD1, CATSPERG, SARNP, FOXP1, NARF, COMMD9, SLC27A5, RPS6, PPP2R2B, DDAH1, CDYL2, SEZ6, FGF13, ZNF414, TMSB15B, MAPK8IP3, MARCKS, SLAIN2, GNG5, SMN2, NREP, KANSL1, POTEF, PPIAL4D, GABARAP, SENP7, TUBB4B, PPP2R3C, RPL7A, FZD3, MRPS15, DMXL1, PLLP, PSAP, KGD4, CACNA1D, SRC, PSMA6, DNAJC1, IFT20, ENY2, BBIP1, RTN3, TCEAL4, MT2A, BOLA2B, BICC1, PSMC4, CLCN3, TCEAL3, ZSWIM8, KLHL26, SPA17, MARK1, MRPL21, FAM177A1, UBE2D2, HSPB1, MT-ND2, ANXA2, TEX9, GSTM2, MTPAP, TNFSF13B, TMSB15A, NDUFA13, TOP1, ZNF415, SDCBP, MYCBP2, PSENEN, EXOSC1, TMBIM6, CAMSAP1, ANK1, PFDN1, SARAF, MAGED1, ATP5MK, AKT1, DPCD, RPL24, KPNA2, CIB2, PPIAL4F, TMEM243, SMN1, RAC3, OAT, PPP1R1A, ABLIM1, RPL8, MICOS13, ANKRD46, MAP2, STMP1, KANTR, ZNF738, CXADR, TMEM14B, PDE11A, SPATA1, ID2, DAAM1, SCAPER, PTAFR, ADH5, SF3A2, SASH1, RSL1D1, ACOT7, SSB, RPS4Y1, SMARCA5, CRMP1, SRSF3, TACC2, DNTTIP2, ATP5MC3, CLEC2D, CNTNAP2, TTL, TIMM23, PUM2, CCSER2, LTAP1, CNIH3, MIEF1, HARBI1, RPL27, CRIP2, PKIB, SPDYE6, ADNP, PPA1, MYL6, EIF2B5, RBM3, POLE3, NACA, PSMD8, PPP2R1A, SHOX, PPFIA2, PRDX6, CDC27, RASL11A, KLHL8, POTEI, CATSPERT, PPP6R2, CHD6, BROX, OSBPL9, MAPK10, TIMM8B, ZBED11, EIF5A, UCHL1, CDK11A, ADGRD2, ATP1A3, PRRT2, MAD2L2, CHD2, SOD1, RPS27A, TXN, UQCR10, MGST3, PCMT1, PDGFRA, PEF1, GNB2, PSMD6, HMGB1, S100A13, PSMD10, DBI, FLOT2, VCP, CAST, UAP1, TCEAL2, MAP1LC3B, NUCKS1, TIAL1, RNF187, EIF2S2, SMIM10L1, MAPRE3, APBA1, VPS33B, PSME3IP1, RAB6B, COX14, PRKRA, TBC1D9, TAOK3, H2AC25, HOOK3, CORIN, ATF7IP, FDPS, CELF4, CAPZA1, SSR1, GLTP, PAX7, OST4, SRGAP2B, GSTM1, HOMER1, TSC22D3, TPGS2, GRM7, BPNT1, UBL7, GTF2I, ZNF277, KSR1, ISG15, ZFYVE16, TMEM120B, CDK5, PLEC, EDARADD, PSMD2, SRRM2, YPEL1, BIRC6, EIF3K, NOP56, GAPVD1, PDAP1, SEC61G, C5orf63, CMSS1, RBM6, RPL37A, PIP4P2, SLC30A4, EIF4EBP2, ARF3, C18orf32, TUBA1C, ARID1A, DGCR6, PPP1CA, TRIM27, CEP78, YME1L1, GOT2, ZC3H8, ACHE, XPO6, PSMB5, VDAC2, FBXO22, ATP5F1C, HMGN2, SLC2A13, TMA7, CD81, MMP28, POTEG, MCTS1, EFR3B, DEDD, ST8SIA1, CSTPP1, LSM5, CRABP1, ATP5F1D, ZNF83, ADSS2, TMSB10, SNCG, EPN1, BTF3, ACTR1A, NKX2-5, CCDC25, UQCR11, MAP4K5, RPL26, CNOT2, RAB11B, SEM1, CKS1B, GMFB, NENF, SLC9A8, MT-CO3, RPS6KA5, SPATA31D3, MNT, CSPP1, PAIP2, TMEM219, MCRIP1, H2AZ1, TNR, ZFR, ALCAM, DMWD, PSMB7, GFRA1, WDR7, PSMB1, RPS26, FGF2, CTNND2, JTB, BPTF, NEDD8, PCSK1N, WBP2, CPLX1, KCNE4, TTC9B, ZNF286A, RGPD5, TRIM2, TMEM94, NEUROD1, EEF2, MRFAP1, TMEM160, FAM120A, PGPEP1, RPL23, RIMS3, RAB33A, SGSM2, SZT2, ATP6V0E2, EIF3L, PRRG3, PIN1, NDUFB11, ITM2B, EIF3H, DZIP1, SLC22A17, CYB561, DIABLO, CBX7, RPL6, ELAVL3, SULT4A1, MED29, ANKHD1, RPL7, GPX1, MYL6B, IMMT, TTC19, ZNF525, HIPK2, FYTTD1, TET1, SLIRP, PLEKHJ1, MICU3, LGALS1, RPL32, GDI2, TBC1D1, AQP12B, FIS1, HERC1, GNAI1, CYTH2, NAA10, LAMTOR2, PEG10, MACF1, MYO9A, DDA1, HNRNPH3, GTF2H5, MZT2B, GCSH, RORA, RHOBTB3, RAD51B, GLS, CTXN1, MRPL52, UBR2, FKBP4, IPO7, ELAVL2, SP100, DHCR24, CCND2, CTDNEP1, RC3H2, QKI, GDF11, COX6C, TMCO1, PCDHGA10, ZCCHC4, SYT14, ATP5IF1, ATP5PO, EIF2A, TTLL5, STMN2, EIF5, OLFM1, RPL31, NIPAL3, XKR4, ALMS1, CFAP36, NAXE, KCNJ3, CLIC1, BRK1, CENPX, RIT1, ATP5PF, RPS15, DDT, TRAPPC1, RAB11FIP4, BDP1, HNRNPDL, SCOC, NBR1, TRA2A, ZBTB37, RNF152, NAP1L4, NCAM1, SSR3, NBDY, TTC39A, HIGD2A, ELOC, SCRG1, TPRKB, GPRC5A, GFM1, DNM1L, ERI3, TUBB6, SSU72, PPP1CC, PMS2, ARPP19, CNNM2, NDUFA2, CLTA, SLC6A3, RUFY3, PTMA, UBXN6, RPL9, SYT15, PCDH9, DDX39B, TIPIN, MRPS21, PPP1CB, MAST4, SYN1, CAMK2N1, PACS2, KIF5A, BAP1, SF3B2, ATP6V1C1, ATP6V0B, UBE2O, PRXL2A, RUFY2, SLITRK5, ACTA1, SPATS2L, RPL37, FXR1, BACH1, TMEM14A, SELENOT, PKIG, RPS18, COX17, YIPF1, NUP93, ATAT1, RBP1, AFDN, ATP5MGL, MT-CO2, MRPL45, KLC4, RPS3, RPL36A, GSKIP, KLC1, SNRPA, OCIAD2, SMARCB1, SH3BGRL2, GPALPP1, SMARCD3, COTL1, DYNLL1, TMEM59, CALU, WIPF3, GUK1, ERH, SLC25A4, CST3, COPS3, SRGAP2, CD24, COX7C, NDUFB4, SORL1, GSTM4, NDUFA3, TSHZ2, NABP2, TMSB4Y, TSC2, ADD2, SORCS2, TECR, HEBP2, POLR2G, ATP6V1D, VBP1, BEX1, FABP5, MT-ND5, NDUFS3, FAM149B1, PACSIN3, SHOC2, SLC44A1, RASGEF1B, TPMT, ANKRD36C, MOK, TBL1XR1, RPL22, ATP5ME, RPS5, H3-3B, ZNF547, BLOC1S2, ATRNL1, SFXN1, MRPL51, PI4KA, FAM110A, NMD3, GDE1, MIF, CALM1, NOPCHAP1, GRHPR, VPS35L, IRGQ, PRKAG1, UQCRFS1, YBX1, ENC1, FBLN1, NT5C3B, IBTK, SNX5, PREPL, RPL27A, FAM114A1, MICOS10, DNAJC15, MPV17, TNPO1, RBBP7, PLEKHA3, APOC1, RPL10A, MT-ND4, NPTN, GYPA, MDH1, SUCLA2, RCHY1, SETBP1, ZNF326, BBS7, OSTM1, UQCRH, RPS17, MACC1, SLC25A5, AMFR, HNRNPH1, SRP14, GAP43, KIN, LYRM4, MAP4K1, CABP4, MATR3, ARHGAP21, RBM39, RXRG, TUBB4A, ILDR2, SCNM1, TPM1, ZNF813, TULP4, ZNF470, RNF157, MAP1LC3B2, FKRP, H2AZ2, FBL, TRIM36, DAZAP2, RNASEK, ATP9A, NRG1, NLRP2, ME1, MMD, COPE, MAX, DNAAF9, ENOX1, PCBD1, UBE2Q1, EI24, PPEF2, NDUFAF4, CISD1, EIF4B, RAB5B, NEFM, CD47, CHMP2A, AKIRIN1, KIF1B, RSF1, BOLA3, HS3ST1, RRM2B, NGRN, ATXN3, KCNJ2, TPD52, NBPF20, MYL12A, LCMT2, PEDS1, NONO, GET3, MRPL33, DDX17, NKAIN3, PDCD10, GGA1, NOG, RPL39L, TMEM256, ANAPC13, UBA52, LUC7L3, ERGIC3, COPG2, NPC2, SPOUT1, SUMO3, B3GALT1, PBX1, LYPLA2, LEMD1, RNF150, TZMP1, TBPL1, TTYH1, KMT2C, CSNK1A1, RAB2B, RHBDD2, PHPT1, PSD3, NEMF, LPIN3, ANKRD11, TMEM205, ZBTB38, SPIN1, ENAH, ARPC4, COPS8, GPM6A, AAK1, SERF1B, COA3, PSMB2, MCF2L2, UFC1, ZNF444, KIAA0930, GRIA1, SUPT3H, LRRN2, FRG1, FAXC, RPS15A, HTT, SCG3, PPDPF, YWHAB, MRPS23, RNF141, HNRNPA2B1, ZNF254, SHISA5, MRPS16, TALDO1, PPP2R5C, EFNA5, SETD3, TPT1, PLAA, EPS15, NLGN4X, PRRC2C, HOXB5, AP2M1, HIP1, FXYD6, TTLL1, NEGR1, PTPMT1, FBXO27, MVB12B, C22orf39, EIF2AK2, MAN1A2, HSP90AA1, C1QBP, ASAP1, PCBP1, LCLAT1, ACTB, BTF3L4, CCDC88A, CHURC1, ILF2, NTPCR, MLLT10, KCNQ3, RPL10, TIMM17B, RPL14, ERP29, MAGEA4, EMC4, FGFR1, BANF1, RPS11, NAA50, SUMO2, USF1, SELENOH, EID1, PLEKHA5, ZNF26, MMACHC, BUB3, NEDD9, UBE2S, DPYSL2, PYM1, FLOT1, SNRPB, RPL7L1, KCNIP4, ZNF428, HMGB3, SSR4, BLTP1, PGK1, LARS1, YWHAG, VPS28, SERP2, CKMT1B, UQCRHL, EEF1A1, ARF6, RPS4X, HECTD1, ELAVL4, COL15A1, EIF3F, RAI14, VAPA, PDZD11, NDUFA8, RAB3A, RPL28, AP2S1, EIF1B, STK32A, ZNG1E, CYB5B, ZNF638, GNB1, RAMAC, TYMS, CFAP210, RAB7A, APP, RAB6A, FGF23, SCP2, UBB, LMOD3, SLITRK4, HDDC2, NME4, R3HDM4, RAP1GDS1, TBCB, WASHC3, SPAG4, VPS13B, ATP6V1F, NMT2, RPL30, COPS6, PHLDA2, ATE1, PPP1R2, LTBP3, CCT2, CYREN, DYNLRB1, SPDYE2B, TFDP2, ATP5PD, MDK, SYCE1L, ATXN10, GPR85, FRS2, MLLT6, NCBP2, CERK, IFNGR2, H3-3A, HSPA5, VEZT, OSTC, COX7A2, CORO1C, MKRN1, PGD, SENP5, POLR2J3, RCAN2, ARL16, COX8A, TNRC6C, RTL8C, SPG21, GSTP1, RACK1, SCAF11, CAPNS1, RAB13, NDUFS2, TRIM33, PRAF2, CHCHD3, MZT2A, VMA21, PSMD4, SYNE1, MLLT11, PITHD1, DDX1, RAN, C3, EEF1D, IQSEC3, WDR37, SYN2, LAMTOR4, SVBP, SLC25A3, PRPF6, ZNF395, CSKMT, YIPF4, RPS8, DLK1, MRPL23, ORC6, CASK, ZNG1F, RUNX1T1, NIT2, SF3B5, FKBP3, NR6A1, DHRS12, VRK3, GLIPR2, MBD1, ERBB3, POLE4, QPRT, DCAF4L1, TNRC6A, GTF3C2, CSTB, SOX11, SERINC3, BABAM1, UBR4, NDUFV3, TIMM50, UBQLN1, TTC17, PCYOX1, PPIB, SCG5, WFDC2, USP14, SLC35F2, GTF2A2, GNB4, NUDC, SLC25A6, SMIM19, UXT, SERINC1, NPIPA1, ADCY9, ATP5PB, CLPP, TMEM106B, NDUFS8, TTN, CCDC92, MAST1, NDUFV1, RPL29, MORF4L2, HMGA1, RPL13, KIF5B, HEPACAM, THY1, PCCA, USP34, SELENOW, CCNF, DMRTC1B, MAP1LC3A, ARID3A, POLR2I, PTBP3, PICALM, ANKDD1A, NIPA1, PAXX, TSC22D1, ANKRD42, MRPL20, TMED10, DNMT3A, COMMD6, NBEA, NT5DC2, DNAJB6, ITGAE, BOLA2-SMG1P6, CAPZB, C2orf80, CHD4, C6orf62, MAGI2, ANAPC16, SH3KBP1, RAB11A, IFT22, INPP4A, KAT7, TUT4, HIF3A, RPL21, STPG1, TRIR, MOB4, RPS9, LMNTD1, ZNF320, FAM193B, MECR, NF1, EIF3C, RGS2, NDUFB1, REEP1, DGCR6L, ARMC1, ZMYM4, CALM2, MED8, SHTN1, ALKBH7, EIF4EBP1, SPATA22, CPSF6, DCLRE1C, CDC25B, OPTN, ASH1L, BTN3A2, IDI1, ACTG1, CFAP68, AAMP, BACH2, CNTLN, IL27RA, GPI, RNF181, EIF1, ARF5, FBLL1, MMS22L, GLRX3, ALDOA, SLC35B1, EIF3I, DYNLT3, SKA2, STMN3, DHX33, RASA4, PCSK5, GLOD4, SETD5, GYG1, NTAN1, MT-ATP8, VPS29, CELF5, NTNG1, FAU, RAB10, RMND5A, FBXO11, TMED2, EMD, MRPS7, ARL6IP1, PANK3, RPS10, DYNC1H1, NSD3, PABPC1, CCDC66, RPSA, SOD2, NANOS3, NAV3, DOCK7, ZNF121, PKM, FAR1, MVD, METTL26, CNTNAP1, CAMLG, PRDX3, NDUFB7, UQCC2, HPCAL1, CNN3, VPS53, FTH1, ETNK1, ABCA8, UBE2F, GAL, TAOK1, HNRNPA1, ZFHX3, NDUFA7, NDUFC2, AKR1C2, LDHA, NDUFA12, BEX5, PDXDC1, PARP6, CD63, FIBP, ZNF518A, OBSCN, PRMT1, CAMK1D, STMN1, KMT2E, MT-ND3, MT-CYB, NCKAP1, PDCD5, DNAJC10, RPL3, CHN2, PSME1, TBCD, RIIAD1, AGPS, NIPSNAP3A, THRA, TUBB2B, PABPN1, CCT6A, KMT2A, ATP5MJ, ARF4, DYRK4, CINP, DYNC1I2, POTEE, SSBP4, SLCO5A1, PTPRD, CAPRIN1, PJA2, NDUFA5, ITGB1BP1, SEC11A, LAMTOR5, COA1, UGGT2, SLC25A1, RTCB, NHSL2, S100A10, MT-CO1, RNPS1, ARMCX2, OR2C3, CREM, MTPN, ISCU, PABPC3, ATOX1, CHD9, RAB1A, MINDY3, DYNLT1, FTL, BLOC1S1, CEP15, EYA1, ENO1, NDUFB9, FAM229B, SAP18, ZNF280B, CAMTA1, ANKRD36, TRAPPC6B, RDH11, HSPE1, TBC1D7, UFM1, SLTM, LCN2, NSG1, TRAPPC13, TRAPPC2L, KIF1C, MAPT, SSBP1, NOP16, MED13L, RPS13, TOX4, LDHB, BORCS7, MED13, RAC1, PRMT2, VIM, SYT4, MIEN1, GNG3, RPL11, B3GAT2, R3HDM2, MAT2A, NUCLEOLIN, SELENOK, RNF7, CBL, F5, SPAG7, LSM3, CARD8, BAALC, SCLT1, ATRX, ALDH1B1, SRGAP1, USP22, TPM3, KCNQ2, IPO9, MXRA7, RPS20, RHOC, SUMO1, ATOSA, RO60, PIGT, DMRTC1, KIF5C, CHID1, POLR2J, TRPM7, MTCH1, DST, SURF1, SAFB2, PRKACB, NEUROD2, SOCS7, MEA1, SPCS2, CBX3, PARK7, RPL18A, DSTN, UBE2K, ATAD3C, PRKAR1B, NDUFAB1, IL6ST, NDUFB3, SWAP70, RPL19, LARP6, H2BC15, TCERG1, CIC, SPTLC3, NMB, LETM1, BSG, DCTN5, IFI27L2, ATP6V1B2, COMMD1, AKAP12, MAPK8IP1, EIF3M, ATP6V1G1, ENSA, RNF11, TSLIG1, THOC7, HINT1, JMJD1C, NDUFS4, RPL36AL, BIRC2, PITPNB, PRDX5, LRP1, CCDC167, DKK3, TXNL1, USP8, TUBG1, EPN2, CCNI, DNAJC7, RHEB, RTN1, LAMTOR3, RPL38, NDRG4, KIAA1191, PSMA7, CHD7, ZNG1A, XPNPEP1, DMAC2, CPEB4, ATP5MC2, BCAS4, SRPK2, TTYH3, RGS11, RAB2A, TSC22D2, RAB12, TRAPPC6A, RAB4A, GLRX2, PPIAL4A, PTGR3, SNAP25, SUB1, EIF3G, POLR2E, ZC3HAV1, PIN4, CRKL, YWHAE, BAIAP2, ARLN, RPL35, GTF3A, PARG, PHACTR1, BRI3, KIF1A, PTOV1, RPS28, CDK16, SKP1, RPL18, BUD31, ARL3, CDC42, HACD3, NLRP1, INPP5F, EMP2, PRKAR2A, USP32, CFL2, SPATA4, AP3S1, C12orf75, SENP6, TAF8, NUDT14, PLEKHO1, SPDYE2, RNF130, ATP1B1, LIN52, GNAQ, ZCCHC17, RHOT1, HPRT1, RIMOC1, POLR2K, RPLP2, PHC3, UQCRQ, TMTC2, RPS29, ATP5F1A, ZFAND6, SLC2A14, SLC25A37, NEDD4L, IAH1, NCOA6, SEC62, LAPTM4B, DCTN6, NCOR2, SET, NDUFAF3, ZPR1, IDH3G, MTDH, SCFD1, COX16, DDTL, COA8, PPIAL4G, SRGAP2C, SREBF2, GTF2IRD2, RTF2, DSE, LDAF1, KLHL18, ABCA3, POLI, SLC2A4, ADCY1, TSPAN7, ANO5, NBEAL1, RND2, TSPAN19, SERF2, PAM16, MIDEAS, PCBP2, CPEB1, INA, RPS23, BEX2, MT3, FAM50A, TNRC18, RAB5A, RHOA, TMEM167B, SON, STK39, RPS14, GNG4, XRCC6, TRMT112, ZNF532, SH3BGRL3, SYT1, DCAF4, NUTM2B, CYFIP2, NOSIP, NSA2, KRT18, CNOT7, PIAS2, TMEM126A, RPS2, TEP1, SNCA, NOP10, GLO1, SV2C, SENP2, PARM1, HPS5, SNU13, NTRK3, CTNNA2, AMT, VAMP4, DEK, NDUFA10, RBMX, PPIA, GCFC2, TAF1D, CCDC28B, PAIP1, TMEM91, METTL5, NAA38, CUTA, PGAM1, PPP3CA, RPL34, TOMM5, CSNK1G3, OAZ1, NICOL1, MT-ND4L, RIMS1, ATRAID, REX1BD, DDX6, NSG2
